Paper: PMC9425945
Source: Rummagene, which extracts columns of genes from supplementary tables. Genes are given as human symbols even where the study used another organism, and not in the table's order.

Column: 12888_2022_Article_4225.nxml--Pharmacogenomic_biomarkers
Caption: As expected, CYP2D6 was the most frequently identified cytochrome (Table **3**)  Absolute frequency of records found for each pharmacogenomic biomarkerCYP1A2CYP2B6CYP2C9CYP2C19CYP2D6CYP3A4
Genes (6): CYP1A2, CYP2B6, CYP2C19, CYP2C9, CYP2D6, CYP3A4

Column: 12888_2022_4225_MOESM1_ESM.docx-1-Biomarker
Caption: Additional file 1: Supplementary File 1. Database information by drug/biomarker and recommendations, outcomes, and additional information from SmPC
Genes (8): CYP1A2, CYP2B6, CYP2C19, CYP2C9, CYP2D6, CYP2E1, CYP3A4, CYP3A5
